Gene lists read by software from the paper's tables and supplementary files (Rummagene). Names were converted to human gene symbols, whatever the organism studied; row order is not kept.

Genes (38): ACSL5, AOX1, AQP9, AXIN2, C1QTNF3, CDK6, CLDN2, COQ8A, CYP2E1, FAM169A, FBXO31, GLUL, GRK3, HLF, ITPR2, KCNU1, LGR5, NADK2, NKD1, NOTUM, RASL10B, RGSL1, RHBG, RHOBTB1, RIPPLY1, RNF43, SLC13A3, SLC1A2, SLCO1B3, SP5, SRARP, TBX3, TCF7, TNFRSF19, TOX3, ZNF503, ZNF648, ZNRF3
Column: 41467_2024_51860_MOESM3_ESM.xls-Table_S1-Unnamed_2

Genes (1251): AADAC, ABCA8, ABCB1, ABCB4, ABCC2, ABCG2, ABHD1, ABHD14B, ABHD6, ABLIM1, ABRAXAS2, ACAA1, ACAD11, ACADVL, ACE2, ACER1, ACKR2, ACOT1, ACOT13, ACOT2, ACP6, ACR, ACSF2, ACSL5, ACSL6, ACSM3, ACSM5, ACSM6, ACSS3, ACTN1, ACY1, ACYP2, ADCK1, ADCK5, ADCY10, ADCY8, ADGRF1, ADH1B, ADH4, ADH5, ADH6, ADHFE1, ADI1, ADIG, ADK, ADPRM, ADRA1B, ADRA1D, ADRA2C, ADRB2, AEN, AFG2A, AFMID, AGFG2, AGMO, AHR, AIFM2, AIMP1, AK3, AKIRIN2, AKR1C1, AKR1C2, AKR1C4, ALAD, ALAS1, ALDH1A1, ALDH1B1, ALDH1L1, ALDH2, ALDH3A1, ALDH3A2, ALDH4A1, ALG1, ALG8, ALG9, AMACR, AMBN, AMER1, AMFR, AMPD2, ANAPC16, ANGPTL3, ANKFN1, ANKRD24, ANKRD29, ANKRD37, ANKRD46, ANKRD55, ANXA7, AOX1, AP3S1, APBB2, APCS, APOC4, AQP11, AQP5, AQP6, AQP9, AR, ARHGAP12, ARHGEF28, ARL4A, ARL8A, ARMH3, ARSA, ARSB, ARSL, ASB4, ASGR1, ASIC1, ASPDH, ASPSCR1, ATOH8, ATP1A2, ATP6V0A1, ATP6V0E1, ATP6V0E2, ATP6V1C1, ATP6V1G1, ATP6V1H, AUH, AXIN2, AZIN1, BACE1, BAG2, BAG3, BAMBI, BANF2, BBS2, BCAP31, BCAS3, BCL2L1, BCL6, BCS1L, BIK, BLCAP, BLOC1S2, BMP1, BMP4, BNIP3, BOK, BOP1, BPNT2, BTNL9, BTRC, BYSL, C1QTNF3, C4BPA, C4BPB, C8A, CA14, CA4, CA5A, CA5B, CAAP1, CABLES1, CACNA1I, CACNA2D3, CACNB4, CADM1, CAMK1D, CAP2, CASS4, CATSPERE, CAVIN2, CBLN4, CBR1, CC2D1A, CCDC106, CCDC170, CCDC196, CCDC86, CCL14, CCL16, CCND1, CCNY, CCT6B, CD302, CD36, CD44, CD5L, CD81, CDADC1, CDC123, CDC14B, CDC14C, CDC42BPA, CDH22, CDIP1, CDK6, CDNF, CDO1, CDS2, CEBPD, CELF6, CEMIP, CEMIP2, CENPX, CEPT1, CERS4, CES1, CES2, CES4A, CES5A, CETP, CFAP20, CFAP68, CFAP70, CFHR2, CFHR4, CFI, CGREF1, CH25H, CHADL, CHDH, CHERP, CHI3L1, CHMP1B, CHN2, CHST15, CILK1, CIMIP2B, CLDN12, CLDN2, CLDN8, CLDND2, CLNS1A, CLRN1, CLRN2, CLUH, CNNM1, CNTNAP2, CNTNAP3, COA6, COASY, COBLL1, COG8, COL7A1, COMMD5, COMT, COPS4, COPS5, COQ4, COQ6, COQ8A, COX15, CPB2, CPLX2, CPN2, CPNE3, CPO, CPPED1, CPQ, CPSF1, CRAT, CRBN, CRIM1, CRIPTO, CRIPTO3, CRLS1, CRTAP, CRYBG2, CRYL1, CRYZ, CS, CSAD, CSN2, CSN3, CST1, CST3, CST4, CSTL1, CTNNA2, CTNNAL1, CTNNB1, CTNNBL1, CTNS, CTTNBP2, CTU2, CUEDC2, CUL1, CUTC, CUX1, CUX2, CYB5B, CYB5D2, CYB5R1, CYB5R3, CYP1A1, CYP1A2, CYP27A1, CYP2C9, CYP2E1, CYP2J2, CYP3A4, CYP3A43, CYP7B1, CYP8B1, D2HGDH, DAAM1, DACT2, DCAF13, DCXR, DDX24, DDX28, DDX3Y, DECR1, DECR2, DEF8, DEPDC7, DERL1, DET1, DHRS12, DIMT1, DISC1, DISP1, DIXDC1, DKK3, DKK4, DLC1, DLG5, DMD, DMRTA1, DNAH12, DNAJA2, DNAJB12, DNAJC12, DNAJC15, DNAJC30, DNASE1L2, DNASE1L3, DNMBP, DNTT, DPH1, DPM3, DPP4, DRC7, DRD1, DRG2, DSG1, DTD1, DUS2, DUT, DYNC1I1, E4F1, EARS2, EBAG9, EBPL, ECH1, ECHDC3, ECHS1, ECI1, ECM2, EDARADD, EDDM3A, EEF1D, EEFSEC, EFCAB6, EFR3A, EHHADH, EIF1AY, EIF2B4, EIF3E, EIF3H, EIF4EBP2, EIF4EBP3, EIF5AL1, EIF6, ELAC2, ELL2, EMC2, EML6, EMP2, ENC1, ENKD1, ENTR1, ENY2, EPB41L4B, EPDR1, EPHB2, EPN1, EPOP, ERCC2, ERG28, ERLIN1, ERMAP, ESD, ETFB, EVA1A, EXOSC4, EXPH5, F5, FABP2, FAM117A, FAM149B1, FAM169A, FAM171A1, FAM180A, FAM20C, FAM3B, FAM43A, FAM8A1, FARS2, FAS, FBXL5, FBXL8, FBXO31, FBXO32, FBXW10, FBXW10B, FERMT1, FGF2, FGFBP3, FGFRL1, FHIP2A, FITM2, FLVCR2, FMC1, FMO3, FMO5, FOXA2, FOXN3, FOXRED2, FRA10AC1, FTL, FTO, FUOM, FXN, FXR2, G3BP1, GABARAPL1, GABARAPL2, GADL1, GALR3, GATB, GCAT, GCFC2, GCLC, GCSH, GDE1, GFRA1, GFUS, GGH, GGPS1, GHITM, GID4, GIP, GJA8, GK, GLOD4, GLOD5, GLT8D1, GLUD1, GLUD2, GLUL, GLYAT, GNA14, GNAI1, GNAL, GNPAT, GOLGA6B, GPAM, GPAT4, GPER1, GPHN, GPR135, GPR146, GPR155, GPT2, GPX2, GPX3, GREB1, GRHPR, GRINA, GRK3, GRPEL1, GRPR, GSS, GSTO1, GTF2B, GTPBP10, H2AC6, HABP4, HADH, HAO1, HBP1, HECW1, HEPACAM, HEPN1, HERPUD1, HEXA, HGH1, HHAT, HHIPL2, HIBADH, HIF1AN, HIF3A, HLF, HMGCL, HMOX2, HNF4A, HOGA1, HOXA3, HPD, HPR, HPS1, HPS6, HS3ST3A1, HS3ST3B1, HS3ST4, HS6ST1, HSD11B1, HSD17B4, HSD17B7, HSD17B8, HSDL1, HSDL2, HTR2B, HYAL1, IARS2, IBA57, IFIT5, IFNGR1, IFRD2, IFT38, IGDCC3, IGSF10, IGSF8, IKBKG, IKZF5, IL12RB2, IL13RA1, IL1R1, IL1RAPL2, INSIG2, INTS12, IQCH, IQGAP2, IRS1, ISCU, ITGA2, ITGA6, ITPR2, JMJD4, KANK1, KAT2B, KCNJ15, KCNJ5, KCNJ8, KCNK1, KCNU1, KCTD21, KDELR1, KDM5D, KIAA1549, KIAA1755, KIF1C, KLF12, KLHDC9, KLHL21, KLK4, KLLN, L3HYPDH, LACTB, LACTB2, LAMA3, LAMB2, LAP3, LAPTM4A, LATS2, LCN2, LDHD, LECT2, LEF1, LGALS8, LGI3, LGR5, LHPP, LHX3, LIN7A, LIPC, LIPT1, LMO7, LMOD1, LPCAT2, LRAT, LRP1, LRP2BP, LRRC52, LRRN4, LRRTM1, LRSAM1, LUZP2, LYPLAL1, LYRM1, LYVE1, LYZ, LYZL2, LZTFL1, MACROD1, MAP3K8, MASP2, MAT1A, MATN3, MBL2, MBNL3, MCAT, MCCC2, MCEE, MCMDC2, MDFIC, MDH2, MED31, MEOX2, MERTK, METAP1D, MGST1, MGST2, MIA3, MICU1, MID1, MIMS2, MINDY1, MINPP1, MKLN1, MLEC, MLN, MLNR, MLYCD, MMAA, MMAB, MME, MMP24, MOCS2, MON1A, MORC4, MORN4, MOSMO, MPHOSPH10, MPI, MPLKIP, MPPED2, MRM3, MRPL1, MRPL13, MRPL2, MRPL32, MRPL43, MRPL44, MRPL46, MRPS27, MRPS28, MRPS31, MSMO1, MSRA, MT1A, MT1G, MT1X, MT2A, MTERF3, MTFR1, MTHFD1, MTLN, MTMR11, MTSS1, MTTP, MVK, MXI1, MYBBP1A, MYBPH, MYC, MYH3, MYO16, MYRIP, NADK2, NAGS, NAPB, NARS2, NAT2, NATD1, NCOA4, NDUFA10, NDUFB8, NECAB1, NEDD4, NEDD9, NEK3, NEK5, NEU4, NFATC3, NFE2, NFE2L2, NFIX, NFS1, NHEJ1, NIP7, NIPSNAP3A, NKD1, NKIRAS1, NKRF, NME1-NME2, NMT2, NOB1, NOTUM, NPL, NPR2, NR2F1, NRIP1, NRP1, NRXN2, NSMCE2, NTMT1, NUAK2, NUBPL, NUDCD1, NUDCD3, NUDT13, NUDT4, NUDT6, NUFIP1, NUGGC, NUTM2A, NUTM2D, OAT, OCEL1, OCSTAMP, ODAM, OGA, OMA1, ONECUT2, ONECUT3, ORAI1, ORMDL3, OSER1, OSGIN1, OSR1, OTC, OXR1, OXSM, PAAF1, PABPC1, PACRG, PAGE4, PAH, PAIP2, PANK1, PANX1, PANX2, PAPPA2, PARD3B, PARVB, PBXIP1, PC, PCBD1, PCMTD1, PCP4, PCTP, PDE11A, PDK1, PDLIM1, PDZK1, PEBP1, PEX11A, PEX11G, PEX12, PEX2, PEX5, PGM5, PHACTR2, PHAF1, PHF11, PHF20L1, PHF23, PHKB, PHLDA1, PHYHIPL, PI4K2A, PIGP, PIGY, PIM1, PIR, PKD1L3, PKD2L1, PLA2G12B, PLAAT2, PLEKHA8, PLG, PLIN1, PLPP1, PLPPR1, PLRG1, PMPCA, PMPCB, PNPLA5, PNPO, POLB, POLN, POLRMT, POR, POU2F3, PPDPFL, PPFIA2, PPP1R1C, PPP1R2, PPP1R3F, PPP1R3G, PRAG1, PRAMEF18, PRAP1, PRCP, PRDX3, PREB, PRKAA2, PRKAR1A, PRKN, PRR27, PRR5L, PRRG1, PRXL2A, PRXL2C, PSG8, PSG9, PSMC2, PSMD4, PSMF1, PSTK, PSTPIP2, PTCD3, PTCHD4, PTGR1, PTK2, PTPRG, PUS10, PXDC1, PYCR3, QDPR, QPRT, QTRT1, RAB11FIP2, RAB15, RAB2A, RAB30, RAB4A, RABEPK, RAD51AP2, RAG1, RALGAPA1, RALGPS2, RANBP3L, RAP1GDS1, RARRES1, RASGRF1, RASL10B, RB1CC1, RBBP9, RBKS, RBM24, RBM46, RBMS1, RBP1, RCBTB1, RCC1L, RCL1, RDH5, REEP5, REG1A, REG3A, REG3G, RELN, RESF1, RETSAT, RFX6, RGMB, RGN, RGSL1, RHBDL3, RHBG, RHOB, RHOBTB1, RIPK4, RIPPLY1, RMDN1, RMDN2, RNASEL, RNF128, RNF139, RNF217, RNF43, RNH1, RNLS, RNPEP, ROBO1, RPP40, RPS4Y1, RPS6KL1, RPUSD2, RPUSD4, RRAGA, RRM2B, RRP12, RRP15, RRS1, RSPO2, RTP3, RUNDC3B, RXRG, S100A1, SALL1, SAMD4A, SAMM50, SAR1A, SAXO1, SBDS, SBSPON, SCD, SCO1, SCRN2, SCUBE1, SDC2, SDCBP, SDE2, SEC14L2, SELE, SEMA7A, SENP8, SERINC2, SERP2, SERPINF1, SETD6, SETD9, SETDB2, SFXN2, SGK3, SGPL1, SH3BGRL2, SH3BP4, SH3BP5, SH3D19, SH3GL3, SH3RF3, SHARPIN, SHB, SHC2, SHC3, SHF, SHH, SHISA4, SHLD2, SHROOM1, SIAH2, SIDT2, SIL1, SIRT5, SLC11A2, SLC12A1, SLC13A5, SLC14A2, SLC16A1, SLC16A11, SLC16A12, SLC16A13, SLC16A7, SLC17A2, SLC17A3, SLC1A2, SLC20A2, SLC22A11, SLC22A12, SLC22A3, SLC22A4, SLC23A2, SLC25A1, SLC25A13, SLC25A26, SLC25A28, SLC25A30, SLC25A32, SLC25A33, SLC25A42, SLC26A5, SLC27A5, SLC2A2, SLC2A4, SLC30A1, SLC30A2, SLC31A2, SLC38A11, SLC38A2, SLC39A8, SLC3A2, SLC44A4, SLC45A2, SLC47A1, SLC47A2, SLC5A6, SLC6A12, SLC6A13, SLC6A2, SLC6A7, SLC7A14, SLC7A6, SLC9B2, SLCO1B3, SMAD3, SMARCD2, SMIM29, SMPX, SMR3A, SMR3B, SMYD2, SNCAIP, SNTB1, SNTG1, SNX10, SNX33, SOD1, SORD, SP5, SP6, SPACA1, SPAG4, SPARCL1, SPATA21, SPCS1, SPDYC, SPON2, SPPL2A, SPRYD7, SRARP, SRD5A2, SRGAP3, SRXN1, SS18L1, SSTR1, SSUH2, ST3GAL2, ST3GAL6, ST6GALNAC6, STARD10, STARD13, STARD5, STAU1, STAU2, STBD1, STEAP1, STEAP1B, STEAP2, STON2, STPG3, STRIP1, STYXL1, SUFU, SUGCT, SUGT1, SULT1B1, SULT2A1, SULT2B1, SULT4A1, SULT6B1, SUMF1, SUPV3L1, SVBP, SYBU, SYNGR1, SYPL2, SYS1, SYT15, TACO1, TAF8, TARBP1, TATDN1, TBC1D17, TBC1D9, TBCA, TBCE, TBCK, TBL1X, TBX3, TBX4, TCEAL1, TCF7, TEC, TECTB, TEDDM1, TENM2, TENT4B, TERB2, TERF1, TERF2, TERF2IP, TFB2M, TG, TGFBR2, TGIF1, TGOLN2, THADA, THAP11, THEM6, THNSL1, THNSL2, THOP1, THSD1, TIMM17A, TIMM8A, TIMP3, TK2, TKT, TLE1, TLX1, TMBIM6, TMCC1, TMED6, TMEM100, TMEM109, TMEM117, TMEM143, TMEM150A, TMEM150C, TMEM161A, TMEM169, TMEM177, TMEM202, TMEM219, TMEM230, TMEM245, TMEM252, TMEM254, TMEM256, TMEM268, TMEM272, TMEM40, TMEM64, TMEM67, TMEM68, TMEM70, TMEM88, TNFRSF19, TNKS2, TNS3, TOM1, TOMM20, TOMM6, TOP1MT, TOX3, TP53RK, TP63, TPD52L1, TPMT, TPP1, TPRG1, TPRG1L, TPT1, TRAF3IP2, TRAPPC9, TRIB2, TRIM16, TRIM42, TRIM8, TRMT10C, TRMT5, TRMT61A, TRPM3, TRPV1, TRUB2, TSACC, TSC22D1, TSEN2, TSHZ2, TSKU, TSPAN4, TSPAN6, TSR1, TST, TTC38, TTC9, TTLL11, TTPA, TUT7, TWNK, TXK, TXNRD2, TYSND1, TYW2, UBE2QL1, UBQLN4, UBXN10, UFSP1, UFSP2, UGGT1, UGT1A1, UGT1A3, UGT1A4, UGT1A5, UGT1A6, UGT1A9, UGT2B10, UROS, USP27X, USP40, UST, UTP25, VCPIP1, VEGFD, VLDLR, VPS28, VPS36, VSNL1, VSTM2L, VSTM4, VWA1, VWCE, WASHC2C, WASHC3, WDR59, WDR81, WIPI2, WWP1, XKRX, YAP1, YPEL1, YTHDF3, ZBTB18, ZBTB33, ZBTB38, ZBTB7C, ZC3H3, ZCCHC12, ZDHHC9, ZFAND1, ZFAND2A, ZFP36L2, ZFP41, ZFYVE21, ZHX2, ZMAT1, ZMYND12, ZNF18, ZNF34, ZNF343, ZNF358, ZNF385B, ZNF385D, ZNF503, ZNF517, ZNF563, ZNF648, ZNF696, ZNF703, ZNFX1, ZNHIT1, ZNRF3
Column: 41467_2024_51860_MOESM4_ESM.xls-Table_S2-Supplementary_Data_2_Genes_positively_correlated_with_SLC13A3_expression

Genes (1981): A4GNT, AAGAB, ABCA7, ABCB9, ABCC4, ABCG1, ABHD11, ABHD12, ABHD3, ABI2, ABR, ACACB, ACER3, ACHE, ACO2, ACOT11, ACOT7, ACP1, ACP2, ACRV1, ACSBG1, ACSS1, ACTL6A, ACVR1B, ADAM12, ADAM15, ADAM17, ADAM23, ADAMTS17, ADAMTS20, ADAP1, ADCY3, ADCY5, ADGRA3, ADGRG1, ADGRG2, ADGRG5, ADPRHL1, ADTRP, AFAP1, AFF1, AFF2, AFTPH, AGBL2, AGO3, AGPAT4, AGPAT5, AGRN, AGTPBP1, AHNAK, AKAP8, AKAP9, AKT3, ALDH1A2, ALDOB, ALG10, ALMS1, ALOX15, ALOX15B, ALS2, ALS2CL, ALYREF, AMIGO2, AMOTL1, AMY2B, ANAPC4, ANK3, ANKDD1A, ANKH, ANKLE2, ANKRD13A, ANKRD13D, ANKRD22, ANKRD23, ANKRD28, ANKRD36, ANKRD36B, ANKRD45, ANKRD6, ANLN, ANO3, ANO5, ANO9, ANPEP, ANXA13, ANXA2R, ANXA4, AP1G2, AP1S3, AP5B1, APAF1, APBA1, APBB1, APC, API5, APOBEC3B, APOBEC3D, APOBEC3G, APOBR, APP, APPL2, AQP4, ARAF, ARAP2, ARFGEF3, ARHGAP11A, ARHGAP11B, ARHGAP20, ARHGAP27, ARHGAP28, ARHGAP33, ARHGEF10L, ARHGEF2, ARHGEF26, ARHGEF35, ARHGEF38, ARHGEF39, ARHGEF5, ARID3B, ARL14, ARL16, ARMC7, ARMH4, ARRB1, ARRDC2, ARSF, ARSJ, ART4, ASB9, ASF1B, ASPG, ASPM, ASRGL1, ATAD2B, ATAD5, ATG4D, ATP11B, ATP1A1, ATP2A2, ATP2B2, ATP6V0A2, ATP8A1, ATP8B1, ATP8B2, AUNIP, AURKA, AURKB, AVPR1A, AXIN1, B3GALT5, B3GNT2, B3GNT3, B3GNT5, B3GNT7, B4GALNT2, B4GALT4, B4GALT5, BAD, BAIAP2L1, BAIAP2L2, BAK1, BARD1, BARX1, BAZ1A, BAZ2A, BCAT2, BCL2L11, BDKRB1, BEX2, BFSP2, BICDL1, BIRC5, BLM, BLNK, BLTP2, BMAL2, BMP8A, BMP8B, BMPR1B, BRAP, BRCA1, BRCA2, BRI3BP, BRICD5, BRINP3, BRIP1, BRPF1, BRSK1, BSPRY, BTBD1, BTBD6, BTC, BTG1, BTNL8, BUB1, BUB1B, C1QL1, C1QL4, C1QTNF8, C2CD3, C2CD5, CABLES2, CACNA1D, CACNA1G, CACNB1, CACNB3, CACTIN, CALM2, CAND1, CAPN1, CAPN13, CAPN5, CAPN8, CARHSP1, CARMIL1, CASP2, CASP3, CASP6, CASP8AP2, CASZ1, CATSPERB, CAV1, CAV2, CAVIN3, CBFA2T2, CBLC, CBX5, CCDC112, CCDC14, CCDC149, CCDC150, CCDC163, CCDC18, CCDC185, CCDC28B, CCDC43, CCDC74A, CCDC74B, CCDC9B, CCL25, CCNA2, CCNB1, CCNB2, CCNE1, CCNE2, CCNF, CCNP, CCNYL1, CCSAP, CD109, CD24, CD276, CD300LB, CD4, CD82, CDA, CDC14A, CDC20, CDC20B, CDC25A, CDC25B, CDC25C, CDC42BPG, CDC42SE1, CDC45, CDC6, CDC7, CDCA2, CDCA3, CDCA4, CDCA5, CDCA7L, CDCA8, CDH1, CDH11, CDH12, CDH17, CDH24, CDH6, CDK1, CDK16, CDK17, CDK19, CDK2, CDK20, CDKN1A, CDKN2A, CDKN3, CDR2, CDS1, CDT1, CDV3, CELF4, CEND1, CENPA, CENPE, CENPF, CENPH, CENPI, CENPK, CENPL, CENPM, CENPO, CENPQ, CENPU, CENPW, CEP128, CEP131, CEP135, CEP152, CEP19, CEP192, CEP55, CEP57L1, CEP72, CEP78, CEP95, CERS5, CFAP210, CFAP299, CFAP52, CGAS, CGN, CHAF1A, CHAF1B, CHD3, CHD8, CHEK1, CHEK2, CHML, CHMP2B, CHMP3, CHST1, CHST11, CHST7, CHST9, CHTF18, CHTOP, CIB2, CIP2A, CIT, CKAP2L, CKAP5, CKMT1B, CLCF1, CLCN1, CLCN2, CLDN1, CLDN18, CLDN25, CLDN3, CLDN7, CLEC5A, CLGN, CLINT1, CLIP1, CLN8, CLRN3, CLSPN, CMAS, CMTM4, CMYA5, CNGA1, CNGB1, CNNM4, CNOT2, CNPY3, CNTN3, CNTRL, COA1, COBL, COCH, COL11A1, COL22A1, COL24A1, COL28A1, COL4A4, COL9A2, COMMD2, COP1, COPG1, CPAP, CPE, CPLANE1, CPM, CPNE6, CPSF6, CPSF7, CRACR2B, CREB1, CREB3, CREB3L1, CRIPT, CRISP3, CRMP1, CROCC, CROT, CRTC3, CRY1, CRYBG3, CSAG2, CSAG3, CSF2RA, CSMD2, CSMD3, CSNK1G1, CSRP1, CSTA, CTAG1B, CTAGE15, CTAGE4, CTAGE6, CTAGE9, CTDSPL, CTDSPL2, CTNND2, CTSL, CUL7, CXCL13, CXXC4, CXXC5, CYB561, CYCS, CYFIP1, CYFIP2, CYP27C1, CYP2A13, CYP2A7, CYP2B6, CYP2C18, CYP4F22, CYRIA, CYS1, DAB2IP, DAND5, DAPK1, DBF4, DBF4B, DBR1, DCLRE1B, DCLRE1C, DCP1B, DCTPP1, DCUN1D1, DCUN1D2, DDHD1, DDIAS, DDR1, DDX11, DDX23, DDX39A, DEGS2, DENND2B, DENND2C, DENND2D, DENND6A, DEPDC1, DEPDC1B, DGAT2, DGKZ, DHDH, DHFR, DIAPH3, DIDO1, DIP2A, DIP2B, DIPK1B, DISP2, DLG3, DLGAP5, DMBX1, DMC1, DMP1, DMXL1, DNA2, DNAH10, DNAH3, DNAH6, DNAH7, DNAI1, DNAJC4, DNAJC9, DNMT1, DOCK10, DOCK5, DOCK6, DOCK8, DONSON, DOP1B, DOT1L, DPP3, DPP9, DPYD, DR1, DRP2, DSEL, DSG2, DSN1, DTL, DTX3, DTX4, DTYMK, DUOX2, DUOXA2, DUSP4, DVL3, DYNC2I2, DYRK2, DZIP1L, E2F1, E2F2, E2F7, E2F8, ECE1, ECT2, EDA, EED, EEIG2, EEPD1, EFHC1, EFHC2, EGFR, EGLN2, EGLN3, EHBP1L1, EHD4, EHF, EID1, EIF4E3, EIPR1, ELAPOR1, ELAVL1, ELF4, ELFN2, ELK1, ELOVL3, ELOVL7, EME1, EMX1, ENHO, ENPP2, ENPP4, ENPP5, ENTPD8, EPB41L1, EPB41L2, EPB41L4A, EPHA1, EPHA10, EPHB1, EPHB6, EPOR, EPPK1, EPS15L1, EPS8L2, EQTN, ERBB3, ERCC6L, ERI1, ERICH5, ESCO1, ESCO2, ESPL1, ESYT3, ETAA1, EVC2, EXD2, EXO1, EXOG, EZH2, EZR, F11R, F2RL1, FAAH2, FAAP24, FAHD2B, FAM110A, FAM110C, FAM111A, FAM111B, FAM124B, FAM131B, FAM149A, FAM153A, FAM171A2, FAM241B, FAM76B, FAM81A, FAM9A, FAM9B, FANCB, FANCC, FANCD2, FANCE, FANCG, FANCI, FAP, FAR2, FASTKD1, FAT3, FBF1, FBLIM1, FBP2, FBXO11, FBXO16, FBXO45, FBXO5, FCER1A, FCGR2A, FCGR2B, FCGR2C, FCRLB, FEM1B, FEN1, FER1L5, FES, FEZF1, FFAR4, FGD6, FGF5, FGFR2, FHIP1A, FHOD3, FIBP, FMNL3, FMO1, FNBP1, FNBP4, FNIP2, FOCAD, FOXD2, FOXK2, FOXM1, FOXN1, FOXN2, FOXN4, FREM2, FRK, FRMD6, FRMD8, FRMPD1, FRMPD2, FRS2, FSCN2, FSD1L, FSIP1, FUNDC1, FURIN, FUS, FUT4, FXYD3, FZD1, FZD5, G2E3, GABRB3, GAL3ST4, GALNT12, GALNT18, GALNT5, GALNT9, GAS2L3, GASK1A, GATA6, GBA2, GBP2, GEN1, GFPT1, GGT6, GHR, GINS1, GINS2, GINS3, GINS4, GIT1, GIT2, GJA10, GJB3, GJB4, GJC1, GLDC, GLDN, GLI1, GLIS2, GLIS3, GLRB, GLS, GLS2, GLT1D1, GLTP, GLYATL3, GMCL2, GMNN, GNAI3, GNAT1, GNAZ, GNB2, GNB5, GNG5, GNPTAB, GORAB, GP2, GPBP1, GPC1, GPC5, GPC6, GPD2, GPN3, GPR101, GPR137, GPR137C, GPR160, GPR162, GPR19, GPR35, GPR37, GPR75, GPR88, GPRC5B, GPRC5C, GPRIN3, GPSM1, GPSM2, GPX7, GRAMD1C, GREB1L, GRHL1, GRM4, GRM8, GSDMA, GSPT2, GSTA5, GTF3C6, GTSE1, GUCA2B, GUCY1A1, GUCY1B1, GUCY2D, GXYLT1, H1-7, H2AZ1, H2AZ2, H3-3B, H3-5, HABP2, HAL, HASPIN, HAT1, HAUS2, HAUS3, HAUS6, HAVCR1, HCFC1, HDX, HEATR5A, HEATR6, HEG1, HELLS, HELZ, HERC1, HERC2, HEXIM1, HID1, HIVEP3, HJURP, HKDC1, HMGB2, HMGB3, HMGN1, HMGN2, HMGXB4, HMMR, HMSD, HNRNPA3, HNRNPH1, HNRNPH3, HNRNPUL1, HOOK1, HOOK2, HOOK3, HPGD, HROB, HSD17B13, HSH2D, HSPA14, HYCC2, IBSP, ICA1L, ICMT, ID2, IDH3A, IER5, IFT52, IFT80, IGF2BP2, IGF2BP3, IGFALS, IGSF1, IGSF3, IL11, IL15, IL15RA, IL17D, IL17RE, IL1RAP, IL20RA, IL20RB, IL31, IL4R, IL9R, ILDR1, ILF3, INAVA, INCENP, INHBE, INPPL1, INSC, IPO9, IQCB1, IQCC, IQGAP1, IQGAP3, IQSEC2, ITFG2, ITGA3, ITGA5, ITGB8, ITPR3, ITPRIPL2, JMJD7-PLA2G4B, JRKL, KALRN, KATNBL1, KCND1, KCNG3, KCNH3, KCNH7, KCNJ11, KCNJ3, KCNJ4, KCNK13, KCNK5, KCNK9, KCNMB3, KCNN1, KCNS1, KCNS3, KCNT2, KCTD1, KCTD17, KCTD6, KCTD9, KDELR3, KDF1, KDM4A, KDM5C, KDM6A, KHDC1, KHDRBS1, KIAA0040, KIAA1210, KIAA1328, KIAA1671, KIF11, KIF14, KIF15, KIF18A, KIF18B, KIF1A, KIF20A, KIF20B, KIF23, KIF24, KIF2A, KIF2C, KIF4A, KIF4B, KIFC1, KLC2, KLF5, KLHDC8A, KLHL29, KLHL42, KLHL5, KMT5C, KNL1, KNSTRN, KNTC1, KPNA2, KPNA7, KREMEN2, KRT7, L3MBTL4, LAMA4, LAMB1, LAMP3, LARGE1, LARP4B, LASP1, LAT2, LCE1E, LCTL, LDAF1, LDHAL6B, LEFTY1, LGALS4, LGALS9B, LGALS9C, LGR4, LHFPL5, LIG1, LIMCH1, LIMD1, LIN9, LIPH, LLGL2, LMBRD1, LMNB1, LMNB2, LMX1A, LPAR5, LPIN2, LRBA, LRFN4, LRIG3, LRP10, LRP12, LRR1, LRRC1, LRRC19, LRRC28, LRRC57, LRRC75A, LRRC8B, LRRC8E, LRRFIP2, LRRK2, LSG1, LSR, LURAP1L, LYPD6, LYPD6B, MAB21L2, MACC1, MACIR, MACROH2A1, MAD2L1, MAEL, MAL2, MAMDC4, MAMLD1, MAP2K1, MAP3K20, MAP3K5, MAP4K3, MAP7, MAPK13, MAPK8IP3, MAPKAPK3, MAPKBP1, MARCHF3, MARCHF4, MARK2, MARVELD2, MARVELD3, MAT2A, MATN1, MATN2, MB, MBOAT1, MBOAT2, MBP, MCF2L, MCF2L2, MCM10, MCM2, MCM3, MCM4, MCM5, MCM6, MCM7, MCM8, MCM9, MCOLN3, MCRS1, MCTP2, MCUB, ME2, MED14, MEF2A, MEGF10, MEIOB, MELK, MELTF, MEP1A, MESP2, MEST, METTL21A, METTL9, MEX3C, MFSD6, MGAM, MGAM2, MGAT4A, MGLL, MIB1, MIDEAS, MIOX, MIS18A, MISP, MISP3, MITF, MKI67, MLLT11, MMP14, MMS22L, MN1, MND1, MNS1, MOB3B, MON2, MPP2, MROH7, MSH2, MSH6, MST1R, MTA2, MTARC1, MTCL1, MTCL2, MTF2, MTFP1, MTFR2, MTHFS, MTMR2, MTMR7, MTUS2, MUC12, MUC13, MXD1, MYB, MYBL1, MYBL2, MYH1, MYH13, MYH4, MYH8, MYLK2, MYNN, MYO19, MYO1D, MYO1E, MYO5A, MYO5C, MYO6, MYOM3, MYT1L, NAA40, NAA50, NAALAD2, NAIP, NALF2, NAPG, NASP, NAV2, NBPF10, NBPF14, NBPF15, NBPF9, NCAPD2, NCAPG, NCAPG2, NCAPH, NCBP2, NCEH1, NCK2, NCOR2, NCS1, NDC1, NDC80, NDE1, NDOR1, NEB, NEDD1, NEDD4L, NEK2, NEMP1, NEMP2, NEO1, NEURL1, NEURL1B, NEURL3, NFKBID, NFKBIE, NFKBIZ, NHSL3, NIN, NINL, NIPA1, NIPA2, NIPAL1, NLK, NLRP2, NOCT, NOL4, NOL4L, NOTCH1, NOTCH2, NOTCH2NLA, NPAS1, NPBWR1, NRAP, NRAS, NREP, NRG4, NRM, NRSN2, NRTN, NSD2, NSD3, NTMT2, NTSR1, NUAK1, NUDT1, NUDT22, NUF2, NUP205, NUP43, NUP50, NUP85, NUSAP1, NWD2, NXPH4, OBSCN, OCA2, OCLN, ODC1, ODF2L, OGFRL1, OIP5, OLFM3, ONECUT1, OPHN1, OR2A4, OR2A7, OR52E6, OR56A3, ORC1, ORC2, ORC6, OSBPL2, OSBPL6, OSBPL9, OSTF1, OTUD3, OTX1, OVOL2, OXER1, P2RX4, PA2G4, PADI3, PAFAH1B3, PAK1, PAK3, PAK6, PAM, PAPLN, PAQR4, PAQR5, PAQR6, PARD6B, PARP2, PARP8, PARPBP, PASK, PAWR, PBK, PBX3, PCDH9, PCDHGA5, PCDHGA6, PCED1B, PCGF3, PCIF1, PCLAF, PCLO, PCNT, PCNX2, PCNX3, PCP2, PCSK9, PCYOX1L, PDE4A, PDE8A, PDGFRL, PDK3, PDLIM5, PDS5A, PDX1, PDZD7, PELI1, PGLYRP2, PHETA1, PHF19, PHF21A, PHIP, PHKG1, PHLDB1, PHLDB2, PHTF2, PI3, PI4KA, PIF1, PIGA, PIGS, PIGX, PIK3CB, PIK3R2, PIMREG, PIP4K2A, PIP4K2C, PIP5K1C, PITPNM1, PIWIL4, PKDCC, PKM, PKMYT1, PLAGL2, PLCB1, PLCB3, PLCD3, PLCD4, PLCE1, PLCH2, PLCL2, PLCXD1, PLD1, PLEKHA2, PLEKHA6, PLEKHG2, PLEKHG3, PLEKHG6, PLEKHH2, PLEKHH3, PLEKHS1, PLGLB2, PLK1, PLK4, PLP2, PLPP5, PLPPR3, PLXDC1, PLXNC1, PM20D2, PMAIP1, PMEPA1, PNN, PNP, PNRC2, POC5, POF1B, POGK, POGLUT3, POLA1, POLA2, POLD3, POLE, POLE2, POLE3, POLQ, POLR3B, POLR3K, POMGNT2, PORCN, POU2AF2, PPARD, PPFIBP1, PPIC, PPM1B, PPM1E, PPM1H, PPM1M, PPP1CB, PPP1CC, PPP1R12A, PPP1R18, PPP1R1A, PPP2R2B, PPP2R3A, PPP2R5E, PPP6R3, PRAMEF9, PRC1, PRDM11, PRDM15, PRDM4, PRELID2, PRELID3B, PREX1, PRG2, PRG4, PRH1, PRH2, PRIM2, PRKCD, PRKCI, PRKRA, PROKR1, PROSER1, PRPF38A, PRPF38B, PRR11, PRR15L, PRRG2, PRRG4, PRSS12, PRSS27, PRSS3, PRSS8, PRXL2B, PSIP1, PSMC3IP, PSMD2, PTBP2, PTGFR, PTP4A1, PTP4A2, PTPN2, PTPRK, PTPRO, PTTG1, PTTG2, PUDP, PWWP3B, PXN, QSER1, RAB11FIP1, RAB19, RAB27A, RAB27B, RAB28, RAB35, RAB3A, RAB3IP, RABL6, RAD1, RAD51, RAD51AP1, RAD51C, RAD51D, RAD54L, RAD9A, RAD9B, RAF1, RAI14, RALB, RAPGEF5, RAPH1, RARA, RASA3, RASAL1, RASGEF1A, RASGRP3, RASSF3, RASSF7, RASSF8, RAVER1, RAVER2, RBBP4, RBBP7, RBBP8, RBFOX1, RBL1, RBM10, RBM17, RBM33, RBM38, RBM4, RBM47, RBMS2, RCAN3, RCC1, RCC2, RCE1, RDH12, REEP4, REG4, RELL1, RELT, RET, RFC2, RFC4, RFC5, RFTN1, RFWD3, RFX2, RGL3, RGPD1, RGS19, RGS4, RGS9, RHNO1, RHOF, RHOV, RIBC2, RIC8B, RIMBP3, RIOK3, RIT1, RLN3, RMI2, RNASEH1, RNASEH2A, RNF115, RNF121, RNF138, RNF186, RNF19A, RNF19B, RNF213, RNF34, RNF39, RNFT2, RNPC3, RPRD1A, RPS6KA1, RPS6KB1, RRAS2, RRM1, RRM2, RSKR, RSPH14, RSPH3, RSRC1, RTKN, RTKN2, RTL9, RTN3, RTN4R, RTN4RL2, RUMY1, RUMY2, RUMY4, RUSC1, RYR2, S100A14, S100A16, S100PBP, S1PR2, SAAL1, SACK1B, SACK1G, SALL2, SAMD5, SANBR, SAPCD2, SASS6, SAXO6, SBK1, SCAND3, SCD5, SCG5, SCGN, SCLT1, SCMH1, SCN9A, SCUBE3, SDR42E1, SDS, SDSL, SEBOX, SEC61A1, SECTM1, SELENON, SEMA3E, SEMA4B, SEMA4C, SEMA4D, SEMA5A, SEMA6A, SEPHS1, SEPTIN2, SEPTIN3, SEPTIN5, SEPTIN6, SEPTIN9, SERPINH1, SETBP1, SF3B2, SFI1, SFSWAP, SFXN3, SGIP1, SGO1, SGO2, SGPP2, SGSM1, SH2B3, SH2D6, SH3BP1, SH3RF1, SHC4, SHCBP1, SHROOM2, SHROOM3, SI, SIPA1L3, SIRAL2, SKA1, SKA3, SKIL, SLBP, SLC12A2, SLC12A8, SLC12A9, SLC13A2, SLC15A1, SLC15A4, SLC16A9, SLC17A9, SLC18B1, SLC1A7, SLC22A15, SLC25A19, SLC25A24, SLC25A40, SLC25A45, SLC25A51, SLC26A2, SLC26A9, SLC27A3, SLC29A2, SLC2A13, SLC2A6, SLC30A4, SLC30A5, SLC30A9, SLC35E4, SLC35F2, SLC35F6, SLC35G1, SLC36A4, SLC37A1, SLC37A3, SLC38A12, SLC38A3, SLC39A10, SLC41A1, SLC41A2, SLC43A3, SLC44A1, SLC44A2, SLC45A4, SLC4A11, SLC4A3, SLC5A10, SLC5A12, SLC5A2, SLC5A3, SLC60A1, SLC66A3, SLC6A19, SLC7A2, SLC8B1, SLC9A1, SLC9A7, SLC9C2, SLC9D1, SLCO3A1, SLCO4C1, SLF1, SLFN13, SLPI, SMAD4, SMAGP, SMAP1, SMARCC2, SMARCD1, SMC1A, SMC1B, SMC2, SMC4, SMC5, SMC6, SMCO2, SMCO3, SMIM45, SMPD2, SMPDL3B, SMURF1, SNRNP27, SNX22, SNX7, SOAT1, SORCS2, SP1, SP3, SP4, SPAG1, SPAG17, SPAG5, SPAG9, SPATA31C1, SPATA31E1, SPATA6, SPATC1, SPATS2, SPATS2L, SPC24, SPC25, SPDL1, SPEF2, SPICE1, SPIN1, SPINDOC, SPINT1, SPINT2, SPIRE1, SPOCK3, SPRY4, SPTB, SPTSSB, SRGAP1, SRPK3, SRRT, SRSF11, SRSF12, SRSF2, SRSF9, SS18, SSBP2, SSH2, SSH3, SSRP1, SSTR5, SSX4, STAG1, STARD8, STAT4, STIL, STIM2, STK11IP, STK17B, STK24, STK26, STK31, STK38L, STMN1, STRIP2, STS, STX18, STX2, STXBP2, STXBP4, STXBP5, SUCLG1, SUDS3, SUGP2, SULF1, SUN1, SUPT7L, SUSD2, SUSD4, SUZ12, SWAP70, SYCE2, SYN1, SYNE3, SYNGR3, SYNJ2, SYNM, SYT1, SYT17, SYT6, SYT7, TAAR1, TACC3, TAF1B, TAFA5, TANC2, TBC1D10B, TBC1D2B, TBC1D32, TBX15, TC2N, TCAF2, TCEA2, TCEAL8, TCF19, TCF7L1, TDG, TDRD10, TECRL, TEDC1, TEDC2, TENM1, TEP1, TET1, TEX2, TFAP2A, TFDP1, TFRC, TGDS, TGFA, THAP12, THSD4, TIAM2, TICAM1, TICRR, TIMCC, TIMELESS, TIMM21, TINAG, TIPIN, TJP3, TLDC2, TLE3, TLK2, TLNRD1, TLR1, TLR10, TLR2, TLR5, TM4SF4, TMC4, TMCC3, TMCO4, TMCO5A, TMED3, TMEM131, TMEM156, TMEM161B, TMEM171, TMEM190, TMEM200B, TMEM237, TMEM260, TMEM263, TMEM270, TMEM45A, TMEM61, TMEM72, TMEM87A, TMEM97, TMPO, TMPRSS7, TMX3, TNFAIP6, TNFAIP8, TNFRSF11A, TNFSF10, TNFSF4, TNIK, TNR, TOP2A, TOPBP1, TP53I11, TPCN2, TPGS2, TPM4, TPPP, TPST1, TPX2, TRA2B, TRAF2, TRAFD1, TRAIP, TRAK1, TRAK2, TRDMT1, TREM2, TRHDE, TRIM31, TRIM36, TRIM45, TRIM47, TRIM59, TRIM62, TRIM68, TRIM9, TRIP13, TRNP1, TROAP, TRPT1, TRPV5, TRPV6, TSEN54, TSGA10IP, TSLIG3B, TSPAN1, TSPAN12, TSPAN3, TTC7A, TTC9C, TTF2, TTK, TUBA1B, TUBA3C, TUBA3D, TUBA3E, TUBA4A, TUBG1, TUBG2, TUT4, TWF2, TYMS, TYRO3, U2AF1, UACA, UBAC1, UBE2C, UBE2J1, UBE2S, UBR7, UGCG, UHRF1, ULBP1, ULBP2, ULK3, UNC119, UNC5B, UNC5C, UNK, UPP1, UQCRH, UQCRHL, USP1, USP3, USP32, USP33, USP37, USP4, USP43, USP48, VAMP1, VASH1, VCAM1, VEGFB, VEZT, VIL1, VNN1, VNN2, VPS29, VPS37C, VRK1, VSIG1, VSIG10, VWA3B, VWA5B2, VWA7, WDHD1, WDR45B, WDR47, WDR62, WDR76, WDR88, WEE1, WNT4, WNT5B, WNT7B, WSB1, XDH, XPO1, XRCC1, XRCC2, XRCC3, XRN1, YEATS2, YES1, YJEFN3, YPEL2, YWHAQ, ZBED5, ZBED8, ZBTB12, ZBTB25, ZBTB8A, ZC3H12B, ZC4H2, ZDHHC11, ZDHHC13, ZDHHC14, ZDHHC17, ZDHHC21, ZDHHC23, ZFAND6, ZFP91, ZFX, ZFYVE16, ZG16B, ZGRF1, ZIC2, ZIC5, ZMIZ1, ZMYM1, ZMYND10, ZNF100, ZNF101, ZNF107, ZNF12, ZNF136, ZNF138, ZNF14, ZNF165, ZNF180, ZNF182, ZNF195, ZNF20, ZNF207, ZNF213, ZNF248, ZNF253, ZNF257, ZNF260, ZNF266, ZNF273, ZNF311, ZNF326, ZNF335, ZNF341, ZNF35, ZNF367, ZNF384, ZNF43, ZNF431, ZNF438, ZNF48, ZNF486, ZNF493, ZNF496, ZNF506, ZNF518B, ZNF519, ZNF525, ZNF530, ZNF532, ZNF564, ZNF57, ZNF578, ZNF594, ZNF595, ZNF609, ZNF611, ZNF618, ZNF620, ZNF629, ZNF630, ZNF641, ZNF644, ZNF664, ZNF669, ZNF675, ZNF678, ZNF679, ZNF681, ZNF683, ZNF70, ZNF700, ZNF708, ZNF711, ZNF713, ZNF714, ZNF718, ZNF735, ZNF737, ZNF738, ZNF768, ZNF782, ZNF785, ZNF792, ZNF808, ZNF83, ZNF845, ZNF85, ZNF878, ZNF91, ZNF93, ZPLD1, ZSWIM6, ZWILCH, ZWINT, ZYX
Column: 41467_2024_51860_MOESM5_ESM.xls-Table_S3-Supplementary_Data_3_Genes_negatively_correlated_with_SLC13A3_expression_in_TCGA-LIHC_dataset

Genes (40): ABCG1, CDK1, CDK2, CEBPB, ELK1, FOXP3, GATA1, GOT2, HK2, HLF, LRRFIP1, MYC, PAX5, RB1, RXRA, SLC1A5, SLC38A1, SLC38A10, SLC38A11, SLC38A2, SLC38A3, SLC38A4, SLC38A5, SLC38A6, SLC38A7, SLC38A8, SLC38A9, SLC3A2, SLC43A1, SLC43A2, SLC6A14, SLC6A15, SLC7A5, SLC7A7, SLC7A8, SP1, SRY, STAT4, TFAP2A, YY1
Column: 41467_2024_51860_MOESM12_ESM.xls-Fig_S7-Fig_S7a

Genes (5): DNMT1, DNMT3A, DNMT3B, MYC, SLC7A5
Column: 41467_2024_51860_MOESM12_ESM.xls-Fig_S8-Fig_S8a

Paper: PMC11364541
